Gene lists read by software from the paper's tables and supplementary files (Rummagene). Names were converted to human gene symbols, whatever the organism studied; row order is not kept.

Genes (1314): UBR1, SGF29, HK2, PPP2R2A, NUDT16L1, DEF8, OGG1, SELENOH, EPB41L2, DNAJC21, SLC52A2, TIMCC, MYDGF, INTS14, MADD, CYB561D1, ANP32A, IKZF5, HROB, RUNX3, XRN2, HEXIM1, MPLKIP, NHERF2, VPS28, USP39, SURF1, FKBP10, SLC66A1, DESI1, TAP1, MRPL1, ZBTB7A, CD2BP2, ARIH2, ALG8, HP1BP3, IFI30, NAV2, TJAP1, MICU1, BRMS1, STAT3, AP4M1, SSR1, TBC1D4, RAB5C, ZBTB39, IRS1, AMPD2, CEP290, TMEM38B, CXXC1, LSM1, DNM1L, PHAF1, SMIM12, CHPF, HYOU1, PIAS3, DOLPP1, EIF2B1, SLC67A2, UBIAD1, SSR2, DERL1, DEK, BLMH, BOD1L1, SFSWAP, PROSER1, MPHOSPH6, MCPH1, SPDL1, DDX27, MTLN, NDRG3, C3orf38, RNF166, GPRIN1, VAPA, ACP6, ZCCHC2, CSNK2B, PPIC, HAS3, THAP1, TMUB1, TMTC2, FLII, BMAL1, NRF1, RASEF, SCAND1, AP2M1, PPIB, C1orf116, CD276, DLAT, PFKP, NEK2, POC5, MAP3K4, EXOC3, RANBP10, NQO1, TBC1D10A, KLHL36, COMMD5, NUDCD3, TNFAIP1, PPP1R9B, SEC22A, USP15, CHRNB1, OGFR, COX14, SLF1, UBTD1, STUB1, SCYL1, UMPS, SF3B6, RAB11B, PARP6, DPH2, AGAP3, XPR1, HIBADH, COQ7, VWA1, E2F4, TTC39C, SH3GLB2, PCGF5, CDKN2C, XRN1, BLCAP, ARAP2, DNM2, CSNK1E, DDX41, TP63, SLC38A10, NOSIP, CRK, EPB41L5, WDR26, CERS2, PPARD, TMEM87A, ZDHHC21, MAPK1, PPP2R5A, RAB11FIP3, KANSL1, RIN2, TMEM203, GPBP1L1, CEP250, SLAIN2, M6PR, SLC39A1, RPL28, UBAC1, PJA2, TYW1, ROMO1, TMEM258, AP2B1, RIGI, GTF2A2, PRRC2B, PPFIA1, GNG12, PSMG1, AGPAT1, SMARCE1, ACADM, SLC35B1, MED8, GTPBP8, NARF, TRAPPC1, ICE2, MRPL27, PPP6C, DAPK3, LRRK1, FAM168A, MOV10, TMEM18, EXOC8, RRP8, MSL2, CHST15, PRDX1, PLEKHM2, C11orf24, SLC2A1, KDM4C, ASCC1, GNB1L, NANP, RAB12, ZNF740, RAB14, ANKS1A, CLOCK, THYN1, SNRPA, PRPF19, PC, CPD, BAIAP2L1, OAZ1, CLASP1, AURKAIP1, DHX16, EIF4ENIF1, SLC25A32, BORCS8, ILKAP, TARS3, RNF14, PRMT6, RBM4, DDA1, ASB1, PRMT1, TPM2, USP3, MTAP, MAPKAP1, CDC42SE1, RNF141, TAOK3, CNPPD1, OSBPL2, SUGP1, SEC24C, CRIM1, ARAP3, GNAI3, COPS5, MCU, PRKD2, PLRG1, ZBTB40, MBTPS2, CCNY, RPP38, XPNPEP3, EPHB4, NADSYN1, GTPBP1, CHD1L, PMVK, TSR3, GTF2H1, ERI2, PRPF38B, THAP7, PDE4D, LGALSL, ATP6V0D1, TXNRD2, EI24, RCC1L, NOL7, RPIA, EEF1D, PSMB7, LANCL1, NIPA2, ZNF559, PURA, SPPL3, RBM27, TMED5, TRIP6, STX16, RASSF1, DHX30, FBXW2, SMARCAD1, PTPN9, PHF1, SPOP, ATAD1, CCDC47, UBE2O, JOSD1, FOSL2, NAA60, FIG4, IL17RC, SIK3, BCDIN3D, TMEM126A, PHC2, COG4, AMMECR1, HINT2, THAP9, LARP4B, JAGN1, NUDT1, OGDH, RPF2, ABCB8, ZC3H7A, GPAA1, CSNK1D, ANKRD52, PRXL2B, MTMR10, FAM91A1, MTA2, TRAPPC12, ANKRD40, TUT4, IMMT, BRD2, ZSWIM1, INTS15, EMC1, THSD1, ERCC6, LARS2, ZSCAN21, SPPL2B, EIF3M, ARMC1, DCAF16, ZNF473, TMED1, SUPV3L1, DNAJC13, CDV3, MINDY4, PEF1, PHF14, TFIP11, CRTC2, RCL1, ARL6, TLK2, C2CD5, TAX1BP3, PHF20L1, SLC35E1, SPR, TRIM35, NDUFS1, STARD3, HBS1L, EFTUD2, SERINC2, TMEM185B, NHLRC2, SPIDR, ZMYND11, MIMS1, ANXA3, MTCH1, METTL5, CELSR1, PCDH1, SPRYD3, SEC24D, GMPPB, RIMOC1, JPT1, MPI, KICS2, CTDSPL2, RMI1, TMED2, HDAC7, CDC123, LDLR, SLC35F2, NFATC2IP, COX18, SNX3, CHST3, FBXO38, NSMAF, UBOX5, SAFB2, DUSP7, EML3, TMEM107, SUPT20H, SPAG5, NUP93, C6orf62, MBD1, EIF2B4, SRPK1, SUFU, APPL1, BAHCC1, DNAJC19, KBTBD6, DYNC1LI1, ARL6IP4, SLC16A5, SETDB1, SPCS1, ANKEF1, LRRC1, LSS, SMIM29, ESYT2, RNASEH2C, BAG3, REX1BD, MEN1, HAGH, PAK1, NUP54, ATP6V0A1, RBMS1, TSPAN3, EMC8, COG2, PPP4R1, TMX3, PMPCB, BECN1, HINT3, RER1, FBXO41, LRRC20, ERI3, RETREG2, SURF6, PFKL, TXLNA, EIF2A, HS1BP3, IARS2, SMCR8, MTERF1, TRAPPC11, STMN1, BCCIP, SDC1, KLHDC4, SAAL1, RGMB, TENM2, MKRN1, CNDP2, GTF2F1, RHNO1, ZNF277, INTS8, WDR48, ITGA5, PIK3C3, SLC31A1, DUSP5, BRF2, SCAMP4, PCBD1, VPS52, GANC, FBXL5, TBC1D9B, CARHSP1, DNPEP, ADPRS, UBAP1, ZDHHC4, CORO2A, DCTN2, TRIM44, ATG13, VWA8, KCTD2, PMM2, TMEM62, MID2, MRPL9, CTNNBL1, APH1A, PMM1, GAS6, ENOPH1, MEAK7, VPS51, PITPNM1, EIF4E2, SIK2, FBXW4, VSTM2L, SRSF4, DVL3, NDOR1, PSMD7, ADIPOR2, SRSF11, CD2AP, EIF3I, PNKD, TMEM175, DDOST, GATA6, HEATR3, POLD2, CSNK2A2, SNRNP40, DMAC2, EXOC2, ZNF696, TMEM147, RXRA, TRAPPC8, PAQR3, LSG1, ARL3, PRRC1, CYB561A3, EZH2, MST1R, CDC42EP4, ANXA5, MED19, SEH1L, TYRO3, PIGQ, PLAA, EXOSC10, PPIP5K2, ATP2C1, SIRT1, DIABLO, THOC1, HIRIP3, DAZAP2, MED10, SUPT6H, CAMK2N1, GMEB1, MTMR9, KATNB1, WDR82, PUS7L, ACTR1A, NDUFB11, ATG16L1, DARS2, CCAR2, BAP1, GATC, ORC3, PPP6R2, MAP2K4, STAMBPL1, VPS8, CNN2, TSHZ1, CTNNA1, DCAF6, KLHL20, YME1L1, CEP43, KDM5B, UPF2, ME1, TERF2, PEX3, NCAPH, PSMB8, GOLGA7, NOP53, SH3PXD2A, GPATCH2, NOL12, CEPT1, EDC3, IAH1, PRDX3, NUDC, PON2, PANK4, HEATR6, SIRT7, STAU1, WDR75, SPRYD4, UBTF, PRPSAP1, GNA13, DALRD3, PHF2, ATG101, ZNF148, NFYC, BPTF, MAD2L2, IL11RA, WDR53, YIPF3, TMOD3, DDB1, DDRGK1, ROCK1, MYH10, OSTC, NSD1, STRADA, EIF1, IKZF4, CCT4, ITPR1, GSPT1, PSMB3, URI1, SBF1, AGPAT2, MICALL2, OPN3, CCNC, GSTO1, MESD, COG1, SLC41A1, WDFY1, CDK14, PSMA1, ARNT, SLC75A1, REXO2, ZFAND2B, GNPAT, GRINA, ZNHIT1, CCDC43, RASA1, VEGFB, DENND11, TMEM250, B3GNT3, HNRNPLL, TARBP2, MRPS22, UFM1, TMA16, ERI1, LPGAT1, CCDC24, ACVR1B, DFFA, SH3BP5L, MOB3A, TUBG1, HELZ, IL4R, PATZ1, DNTTIP2, NFE2L2, TSLIG3A, EHBP1, CEBPZ, VDAC2, PTGR1, IGHMBP2, APOO, ARHGEF18, RELCH, SPAG1, PIP5K1C, SPATS2L, SRF, MAP4K3, MTPAP, TM9SF2, NCOA4, ZDHHC8, DENND4B, ITPRID2, ARL8B, CAPZA1, DGUOK, FUCA2, ZC3H18, THUMPD3, ELAVL1, RPS11, DGAT1, SH3BP1, SLC45A3, SGSM3, SZRD1, RAB7A, TMEM43, FHL3, BCL7B, GLS, RCN2, INO80E, NAA50, GPR137, PTPN18, ABCB6, MAP3K20, ABCC10, KIF2A, NECAP1, NDST1, CDK5RAP3, BCAS4, SAFB, DHCR24, VPS33A, ATG3, DPF2, PPIA, DIAPH1, PRDX5, CARD19, LGR4, LCMT1, YIPF5, LEMD2, MAPKBP1, VPS4A, NABP2, TTC4, TSLIG3B, SMIM30, ZSCAN29, MRPS35, DCPH1, POLR3C, UBE2T, EMC4, ENSA, PSMC5, PCSK7, HNRNPK, ATP6V1F, SAP30BP, ABCB7, EEA1, AGTPBP1, INVS, YIF1A, UCK1, ADAM15, ZDHHC16, TAF1C, GTF3C5, KLHL22, DGKQ, C11orf58, SMARCA5, CCDC12, ENDOD1, CDK10, MXD1, SNX11, DYNLT1, SS18, MAPKAPK5, MTFP1, BAD, MFAP3L, AZI2, ZNF202, RBM18, WDR45B, RDX, OAZ2, NIPAL3, KAT2A, RNF114, MAF1, TMEM51, NFX1, UQCRFS1, PRKACA, MLYCD, UBE3B, DDX23, SP110, FOXJ3, FXR2, SLC4A2, TOM1L1, RTCA, TBC1D8, TMEM167A, ARHGAP10, ZCCHC8, WDR33, C1orf174, PAQR4, PCYT1A, EPN2, CARS2, ADCY3, TSTD2, ZNF664, BOK, DARS1, HACD2, COPS7B, CLK2, DPYD, BIN3, CEP120, GET4, FASTK, NAA20, SOX12, TM4SF1, MFN1, PTPN1, FAM204A, LMAN2, CARMIL1, SNN, NCK2, RYBP, ZHX3, CFAP251, TMEM116, POLDIP3, DNAAF5, MANBAL, FKBP15, MLLT10, ZNF451, MTBP, NXN, EIF2S3, DRG1, BCL2L1, BAZ1B, AAMP, SART1, ORAI1, MRTFB, PTBP3, DTD1, NFYA, PARN, YWHAG, RNF25, PIAS2, GOLGA2, UCHL5, GTF3C1, EHMT1, LMBR1, SLC35B2, LRP6, ARID3A, CASP3, RRAGA, PFKFB2, ADI1, GNL2, DESI2, OSBPL11, ADNP, ZNF395, FITM2, TBCC, BLOC1S6, UBE2J2, MMS19, CFAP20DC, NELFE, ALCAM, ZNF639, PARD3, CKAP5, NANS, NELFB, KIF13A, DCAF12, MRPL42, GIT1, GPN1, ZNF24, QTRT2, PSMF1, RNF26, MARVELD1, SHFL, INTS2, COPS2, NDUFA12, HEBP1, ZCCHC3, TARDBP, OAS3, XPO7, GOLPH3, UBFD1, UBE2M, TMEM70, GSDME, ANXA7, COMMD9, NCOR1, SMAD2, PLEKHA1, NRDC, OXR1, CTSZ, SS18L1, PCNP, BAZ2A, NACC1, VPS35, MED29, ADCK5, PHKA2, NUSAP1, FPGT, ADO, PIGG, STK24, MTA3, CHCHD5, STX6, SUDS3, GNB2, MICOS10-NBL1, PFN2, INPP4A, SMNDC1, SNX14, NR3C1, SEC61A1, TNFRSF10B, SNRPC, CDH3, DTNBP1, TJP2, BRK1, TNPO1, ABL1, TPR, NOM1, FBXW7, ZNF3, SMUG1, MRPS16, ZNF251, SQLE, HDLBP, C6orf89, IKBKB, POLE3, TCTN3, AP3M2, EXT1, PSMG2, RFT1, GLYR1, CAPZB, PANK2, RPA2, FOXP4, ACO2, FBXO30, RGS20, TMEM184A, MITD1, GGA1, PDCD10, SNAP47, ARL8A, LDAH, NISCH, MIB1, CPNE8, PHACTR4, SSX2IP, VKORC1L1, TSNAX, TMEM41A, MTDH, SMYD5, SLC16A1, RAB10, IDE, AP3B1, GCC1, PPP1R35, LTV1, WRN, RAB3GAP1, FBXL18, C9orf78, PAFAH1B3, TRPC4AP, SUMF2, PRDX4, PRPF18, DMTF1, AHR, FBRS, DDX21, CDK8, RANBP9, CNOT2, HDAC4, CAPN7, ANAPC5, RAB40C, TTF2, PIKFYVE, SMIM13, PRDM4, UTP25, ROBO1, ALG5, IWS1, CES2, WBP11, ZGPAT, ARHGEF19, MAP3K7, MLX, TMEM33, CSNK1G3, HNRNPR, TMEM54, QDPR, PSMA7, SERF2, HSDL2, C1orf159, NUP85, ALDH16A1, PRKCZ, RRP7A, METTL13, AMZ2, RMC1, RABIF, MYO18A, PKP4, RITA1, NADK, SND1, PCDHGC3, PDCD7, RALBP1, SRP72, TMEM243, IQCE, TAB1, PDE6D, CSTB, PPIL2, PTPA, TUBGCP6, CCT5, HDAC2, BROX, UBE2D3, PKM, DNAJC10, SLC30A1, ZFYVE27, PPP1CB, ZFTRAF1, PCF11, SUGT1, CACUL1, ERLIN1, NDUFA3, RNF10, OVCA2, ODR4, TCERG1, MIEF2, TP53RK, SRD5A1, SLTM, PYGB, RNF121, AMMECR1L, SH3GLB1, AAR2, MDH1, CHCHD1, PHKG2, CSTPP1, TMEM11, WWC1, GORASP2, RALA, EGFR, COX7A2, PLEKHF2, CTDSP2, SP1, SELENOT, MTG2, CCT8, PUS7, GTF2I, PCMT1, CLK3, TOR1B, TMCO1, MAP3K5, ADK, ATP10D, TP53I3, VTA1, ATMIN, SNAPC4, UBE3C, PABPC1, MORC4, DIPK2A, OXSR1, TSSC4, ZDHHC18, MED20, NEIL3, AFDN, DAP3, DNAAF9, SMU1, YEATS2, ARFIP1, ZNF778, ABHD17B, EIF1AD, FDFT1, NXT1, PTMS, IFIT1, EIF3D, ELMO2, SNX9, DNAJC30, CUL9, MYO1B, STK25, KIF15, MRFAP1, TYW5, CEP76, MRPL51, AXIN1, NPHP4, CTBP2, TAP2, LENG8, PTDSS1, POLR3K, CPAP, NSRP1, SRPK2, CSNK2A1, IDH3A, CAMSAP1, TCEA2, ELOVL1, TTLL4, CYFIP1, JAG1, CRYZ, ZC3H13, PEX19, RFC1, CIAO2A, SLC1A4, ARF5, LRRC57, LRRC8A, MAPK9, DTX3L, COX20, VMP1, SPCS3, RTCB, XRCC6, TMEM94, DDX19A, CARS1, SHARPIN, ADAR, CYP2R1, AIFM1, ZNF362, KCNK1, CDIPT, MRFAP1L1, PSMD3, SLC12A9, LRRC42, DDX46, TULP3, USP6NL, HDHD2, RSRC2, MCRIP1, B4GALT6, ADAT1, PSKH1, ETHE1, RNF187, DDX47, DEDD, KDSR, HSP90AB1, USF1, POLR2A, PPTC7, PHF5A, PPP4R3B, MYO1E, MTMR14, VPS4B, HDGF, UROD, WDR81, ZBED4, WDR59, GAPVD1, PHKB, ABHD3, LRRC41, MUS81, PATJ, TPD52, EIF4EBP2, CPS1, CRTAP, DVL1, HEATR5B, CPNE3, MPZL1, POLR1F, BRAT1, FAHD1, RHEBL1, ANAPC2, SNAPC5, SET, PTPN3, MRPS12, ARF1, MRPL49, NUP37, CSNK2A3, DNAJC11, GPAM, WWC3, POMGNT2, TADA2A, MYEOV, SOCS6, FOCAD, RPUSD2, PGD, SSNA1, SLC39A13, PPAT, CEP57, IDH3G, TTC7A, RCE1, CHTF8, TMEM126B, FSTL3, COLGALT1, PRRC2A, SHC1, VPS72, MUTYH, SSBP1, DIDO1, UBE2R2, NAA25, TACC2, TNFRSF6B, E4F1, RPAP1, IP6K2, PRELID3B, ABI1, TSPO, MIMS2, WIPI2, CSTF1, DOCK7, RRN3, PHLDB2, CUL4A, RAB1B, ADGRF4, INPP5B, ETFA, ICMT, PRKCSH, KLC2, SSU72, CHMP5
Column: 41598_2017_19010_MOESM5_ESM.xlsx-q-values-Unnamed_9
Caption: Supplementary table 3B

Genes (219): IRX3, PCDH9, FASTKD3, CCDC120, TP53I11, ADGRL1, PPP1R10, CARD11, STS, KCNJ15, ZFR, DHCR24, ADAMTS16, PKP2, VGLL1, RBM3, SNAI2, EPPK1, ADAMTS1, BAG1, GALNT6, ZNF703, SEMA5A, NCDN, URGCP, KITLG, ROR1, ABCG2, HMGCS1, PRMT2IP, EPB41L3, ZNF35, CDH11, NCOA5, CALHM5, SHROOM3, EPHA3, STAC, PRICKLE1, IRF1, WDR81, EGLN1, ANKRD2, NYAP2, PLAAT3, KCTD1, STC1, EEF1A1, IPPK, TMEM204, TNS3, XYLT1, PHLPP2, PRAG1, KRT19, ZNF557, CARD6, SNX18, NRP2, ADAMTS9, ARHGAP45, ZNF668, TLR4, ZNF551, NR2F1, ITGB8, ZBTB24, DUSP10, SLC24A3, EFHD1, ZNF521, DNAJA1, LRRC7, TRIM16, GPRC5B, TIMP3, C8orf58, ELAC1, HMGCR, NOTUM, TMEM97, MAOB, PARD6B, ZNG1E, MAL, ZNF180, SQLE, MNT, ELAVL2, TFAP2C, MEF2C, SLITRK6, HSD11B1, ZNF114, PAK6, PDE12, TRPV6, PCDH1, BHLHE41, SULF2, CLP1, MRTFA, PLPP4, TMED7, ALG13, PLEKHA7, ADAMTS12, SYT12, CMKLR2, APOL2, IL1R2, HR, CYSRT1, GPRC5A, RSAD2, NOG, UPK2, GOLGA3, DUSP4, GATA3, FARP1, SCNN1A, ZNF880, PPARG, ZNF408, UNC13A, KANK4, INKA2, FAM13B, MAGI1, TBL1X, ZNF45, FGD3, ASPSCR1, PODXL, RHPN2, SPAG1, ACSL5, ARL4A, AGFG2, RPA4, TP53I3, TSPAN18, CXADR, SLC35F6, FBXL14, MVK, ARHGEF11, SERPINB8, REPIN1, SPECC1, PRR15, ZNF628, ZNF503, FOXF1, EDAR, OASL, EEF1A2, NBPF1, SLC29A3, LAPTM5, EDIL3, TIGAR, SCEL, PI4KA, ACAT2, RASSF7, ADAMTS5, RGS4, CMPK2, GRHL2, ZBTB2, RASEF, ZSCAN25, RPS6KA2, AP5B1, ANK1, PDPN, SLC4A2, LAMA1, CHN1, FASTKD5, SUGP1, CAMK2N1, LGR5, SGPP2, DPYD, PLCG2, TNFRSF9, MFSD6, GJA5, NEDD9, TRIM24, SLC6A6, KLF5, EPHA2, CACNG4, SFRP1, KLHL4, FGFR1, ACOT11, P2RY2, ZNF502, CABLES1, TRIM58, MSC, ERRFI1, INHBB, MICALL1, COL1A1, RIPK4, CCDC69, GRB10, CDH4, ANAPC2, ARHGAP42, SERTAD1, TRIM29, PABPC4L
Column: 41598_2017_19010_MOESM5_ESM.xlsx-q-values-Unnamed_12
Caption: Supplementary table 3B

Genes (53): PCDHB6, MYOM3, ITPRIPL1, SLC16A14, BATF2, MME, ERFE, FBLN7, SRGN, SHROOM4, RIMS3, C15orf62, PDZK1IP1, SCG5, ICAM2, IL24, ZNF385B, DMBT1, RGS14, CSF3, PPM1J, BTG2, TMEM74B, MAGEA4, FES, G0S2, TXNIP, H1-2, POF1B, FGF13, KRT6B, MDK, IL1B, CXCL10, ESRRG, GASK1A, LCN2, KREMEN2, ICAM5, SMO, P2RX5, IL36G, APOE, IL13RA2, IL1RN, USH1G, DKK3, NALF2, IL12RB2, CAMK1, CXCL11, PRSS12, PPP2R2C
Column: 41598_2017_19010_MOESM5_ESM.xlsx-q-values-Unnamed_13
Caption: Supplementary table 3B

Genes (1618): SLC20A2, CSGALNACT1, ZNF488, NHERF2, SLC22A5, IER2, MFNG, NPC1, FLT3LG, SMIM29, UPK3B, CNGA1, SCD, SPRED2, TSPAN1, PPP1R18, MUC4, FRAT2, BATF2, ARHGAP27, ANKRD6, SLC29A2, RSKR, FBXO2, NHERF1, TCIM, MTUS1, BCR, CACNA1S, SLC4A11, RNF128, RPA4, FYB1, SDHAF4, CLCN6, IL11, TRPC4, POLR3D, CBLC, CLDN7, TMC6, ARL14EPL, CLIP4, SLC52A1, RIPK4, GRAMD2B, HES4, MYH14, BLACAT1, SLC27A2, CHIC2, BTN3A2, CDS1, SYT8, OAS3, TMEM184A, STN1, ARHGAP24, RETSAT, RSPH3, PRDM12, FXYD3, DUOXA2, FAT3, VNN1, MICALL1, SCARA5, IFNLR1, GARIN5A, NFKBIE, ITPKB, IGF2, SYT7, ADORA2B, FBXO44, TEF, GPRC5A, GALNT3, NBEAL2, SIRPB2, PRDM8, ARHGEF2, IL17D, PFDN2, VSNL1, MYORG, ARHGEF4, LHX5, PLXNA1, GBP5, PXYLP1, SLC50A1, FMNL2, TENM2, XDH, HBEGF, SPRED3, SEMA7A, BTN3A3, NECTIN1, EPHB2, CTNNBIP1, CMPK2, CLDN16, SEC16B, RASSF6, GJB2, ISM1, PLD2, CSTA, EFEMP1, NHSL3, ADCK2, MPP7, GJB5, TSPAN13, ADAT2, AMOTL1, RPL3L, PXDN, PLPBP, LRATD1, CCDC68, PPP1R13L, SLC28A3, CFAP263, DUS2, BTBD8, APOE, ADAM19, TREM2, PRKCD, RASGRP2, BCAT2, SIPA1L3, SLC2A12, OVCH2, DCAKD, KYAT1, HSH2D, UBA7, LRSAM1, PLCH2, ALDH1A3, LMBR1L, NFASC, CD86, FOXN2, LAT2, PCDH1, TOB1, CCDC69, CEPT1, MRNIP, DCLK1, IL17RD, TMEM154, RP1L1, EXOC6, FRAS1, PIK3IP1, AIF1L, MPC1, SLC37A4, PLD6, PPL, TLL2, C2orf15, PATJ, PI3, AGRN, KLHL3, PITPNC1, ELMO3, GLB1L3, MUC1, THAP2, LLGL2, GRK5, PGAP6, ACTA2, CD274, EPN2, GRIP1, ERN1, AIG1, PLLP, TRIM7, ADAM28, INO80C, JMJD7, TMEM125, S100A7, MYO18A, SLC6A9, CASP1, TNF, CYBB, OXTR, IL1B, ERVMER34-1, TINCR, EPS8L1, SERPINB4, CAVIN2, HR, NOG, TMCC3, SREBF1, IGSF11, SLC1A5, EXD3, ANKK1, MMP28, DLG3, BCL7A, SEMA4A, RHPN1, H1-0, ARHGDIB, MUC16, GDA, ADGRG6, LYPD6B, FERMT1, KRTAP1-5, PDGFD, SRGAP3, COXFA4L3, SNPH, TPBG, MYL2, BEX1, GCC1, ITGB2, DBNDD2, MPZL2, ZNF18, GFPT2, ZNF121, AMOT, SLC44A3, GSDME, S100A2, PRXL2A, CHMP4C, CYP2S1, PIK3R3, AUTS2, GPR85, SQLE, UNC5B, GPSM3, LAMB1, SLC12A4, SCGB1A1, MARCHF4, RTP4, METTL27, CD164L2, ESR1, BSPRY, CAPN1, F11R, FDPS, PPM1J, THBD, RAB3IP, MED8, OAS1, SH2D3A, FDFT1, MCTP1, SPARCL1, ADAM8, IL1RN, FKBP1B, PHLDA2, TMCO6, STYK1, PGPEP1, ETV5, FUT2, TFEB, SAT1, FZD5, CIMIP2B, CGN, ZNF550, DSP, CFH, KLC3, APLN, PGCKA1, PTGS1, PSAT1, MCTP2, ABCA2, LITAF, NMNAT3, ANKRD1, PDZRN3, AASS, RASEF, HMGCR, MMP9, DDX60, INSIG1, EZR, STAP2, FAS, KDR, ENPP5, ST6GAL1, YIPF2, TPRG1L, GRAMD2A, STARD10, KCNK6, COBLL1, KLK7, APOL3, ENTPD3, NCF1, ANOS1, ITGA2, ZNF341, ELOVL4, RNPEPL1, ATF3, DGKA, PADI2, C8orf44-SGK3, MFAP5, PRICKLE4, SLC1A3, C1orf226, EML6, ZNF750, LCP1, ACER2, INTS3, FNTA, PAPPA2, JAG1, CDC42BPG, ISG20, RAPGEF3, LETM2, SACK1F, BTG2, C1orf116, CNTNAP4, HEPHL1, DGKH, CXADR, TDRKH, NALF2, CASP4, FBXL16, TNNI1, IL4R, PJA1, TRIM5, APOBEC3G, FLI1, LRRC8A, SOX9, IL33R, TRAF3IP3, KCTD13, P2RX7, GBP4, DBNDD1, YBX2, SLC25A23, IRX2, LAMA5, CARD10, SAA4, USH1G, FAM24B, BEX5, KLK11, KLHL13, BHLHE40, CA2, TBC1D8B, MPZL3, IGSF3, OSR2, BST2, CIITA, DYSF, KRT23, IL18, TGIF2, IVL, COL9A3, KRT18, SGK1, RAB27A, ADGRG1, EHF, CCDC62, DUSP7, TMC5, MISP, HOXD1, ITGA9, RAB38, CISH, POU2F2, RCSD1, FAAH2, ARRDC4, AP1S3, CXCL16, HAP1, APOBEC3B, PVR, RIMS2, MMRN2, NLRP3, ESRP2, IDI1, RGL3, TPK1, ADAMTS12, DSCAM, MINK1, GRTP1, SLC16A13, SACK1G, CYP27B1, ITPRIPL2, APOL1, ESM1, EPB41L5, CITED4, ADCY6, GPR153, SLC52A3, EPHA3, IFIT2, NOTCH1, IL24, ARHGAP40, PAK1, FBN2, ARTN, TRIB3, IGSF8, KLK8, VWA1, CEACAM19, ACP7, DHCR7, RSAD2, IKZF2, LRRC1, PHLDA3, SLC68A1, BIK, EPPK1, SLCO4A1, FZD8, SLC7A5, IGFBP7, SLC9A7, S100P, ARRDC1, ADD2, GDF15, PFKFB2, GDPGP1, CLTRN, CHRNB1, CLOCK, GJB6, KRT17, SLC4A3, PPM1N, RILP, PROCR, PIWIL4, WNT4, TNNT1, VDR, ITGA3, SOX7, PRKG2, PYCARD, INKA1, RBCK1, ABHD17C, PKHD1, CYSRT1, TNIP3, KRT81, SOCS2, CCL20, AREG, CARD11, TMEM238, TBX1, MLKL, NR1D1, PRDX5, SREBF2, KBTBD7, VWA2, GDPD2, RGP1, PDGFA, FAM241B, ABLIM2, NT5E, MCL1, SLC12A7, FHIP1A, S100A12, NPDC1, HTR1D, CDK18, NR4A1, SSH3, TBC1D2, SAMD12, HID1, STX16, PRSS8, SRGN, PPM1K, AOX1, PDP2, PSMB9, GPR37, ST14, PLEKHF1, LAD1, TMEM40, OSBPL10, LTBP4, PLEKHG5, OTUD1, FAM181B, NEDD4L, SRCIN1, INAVA, KRT7, KCNK1, NPRL2, S100A14, MYO1D, NGFR, FUT3, XK, BAIAP2L1, CMTM7, GTPBP1, ZNF274, PDLIM3, MPHOSPH6, PLEKHG4B, MAFF, SCEL, TNNI2, KCNS1, EPS8L2, PRSS16, B3GNT3, PTPRE, OCIAD2, GRHL1, CTNND1, FOXC1, GRAMD1A, FAM117A, RARG, GLS2, MAOA, ADCY7, PTPRR, PPARGC1B, FAT2, ATP8A1, CACHD1, CNKSR1, VNN2, MIA, FES, DCAF10, CADM4, TAB3, PLPPR1, CYGB, GSAP, PTPN13, GALNT12, UGT1A6, FYCO1, KHDRBS3, SOWAHC, IGSF9, LCN2, IL22RA1, LAMC2, PKP3, NDN, RNF144B, RAB3D, A4GALT, ST6GALNAC1, THSD4, GRHL3, TMEM61, SHROOM3, HCAR2, LTC4S, UPK2, DENND3, SPRY4, MKNK2, CRABP2, SMAGP, GFY, ZPR1, KRTAP2-3, GLIS2, GSTO2, MARVELD3, PERP, TINAGL1, ACOXL, SYNE4, CLMB, RPAIN, CAPRIN2, IFITM1, AP1M2, ARHGAP8, REPS2, PTPRU, ATP9A, ABTB3, LPAR2, SH3BP1, CYP24A1, ANTXR2, UBALD2, FLOT2, ANKRD46, MYOCD, PHYHD1, MAPKBP1, TRPV4, SLC35D2, HMGA2, SAMSN1, PRKCZ, JPH1, KIAA1671, ADGRF1, TRPV6, WIPF3, CRB3, SH3TC2, STARD5, CASZ1, ACVR1C, AMN1, TBC1D30, MACC1, DDR1, SPRYD3, ST6GALNAC5, BBC3, DAPP1, CHST11, TMEM141, KLK5, HLA-C, KRT6A, NUP62CL, ALS2CL, PTPRB, PDLIM2, RNF224, HLA-DOB, GRHL2, TMC7, COMTD1, MAL2, NATD1, APP, A2ML1, PDZD2, SESN2, KRT6C, ANXA8L1, CC2D1A, USP53, CPLANE2, PAK3, FAM110C, ABCA7, MST1R, CDKN1A, EFNB1, CCDC24, OSBPL3, GPRC5C, PLAT, TMEM178B, CALB1, CDCP1, NEIL1, TGFA, QPRT, TRIM29, SPATA2L, ACSL3, CD82, LMTK3, KIAA0040, RBP1, PHACTR3, APEH, SERPINF2, KRT14, LEMD1, KRT19, FAM169A, EXPH5, SYDE2, SRPX2, FOXO4, STMN3, LYN, ADRB1, MYO7A, KDF1, SULF2, DUSP5, ADM2, CA11, SACK1A, MYO5B, GCNT3, FGD4, ST3GAL5, KLF8, VWDE, ACE2, DTNA, NTM, CCND1, RAB17, DUSP6, HOOK1, CADPS2, ICAM1, SLPI, SOWAHB, ADGRL1, NIPSNAP1, CEBPA, WDR91, SELENOW, PTGS2, PTPRF, NEURL3, MIF4GD, ITSN2, CCDC110, BAG3, CD72, SOX6, AGAP2, ALPK1, PYCR1, CYP2J2, GRB7, MID1IP1, CEACAM1, ATP13A2, CLIC3, GFOD1, TSGA10, SSC4D, LRRC49, TTC22, ITGA6, TMEM62, MR1, PUDP, SERPINB13, PRRG4, LDB2, TMC8, LPIN1, SAMD10, PCSK9, POF1B, ABCA6, COX6B2, CELSR2, RPS6KA1, ACBD4, PHGDH, FSCN1, F2R, HIP1R, FHDC1, KLHDC8B, HSPA1A, CCND2, DENND6B, HEBP2, SERPINB3, TMEM200A, SH3YL1, SEMA4G, HSPA1B, ATF7IP2, EML2, RBM47, ALDH3A1, RND3, ADIRF, TNK1, AQP3, ANK3, OAS2, ERFE, GATA6, PLXNB1, STX1A, DUOX2, HMGA1, TRPT1, ANO9, KLHL2, CMIP, FAM131A, NRCAM, OAZ3, BRSK2, BBLN, ADAMTS9, ZXDB, ASGR1, COL8A2, GCKR, PDGFB, FXYD5, CELF2, FCRLA, NFKB2, SFN, TMPRSS15, MCOLN3, TRPM4, LONRF1, IL20RB, NOS1AP, CIMAP3, RAB33B, LAMB3, MCEE, ITGB4, SOX13, TRIM15, MAPK13, NAGS, TCF7L1, LRP5, OTOP2, TMEM225B, GBP6, PCBD1, RGMB, HLA-DQB1, P2RY2, MREG, SUSD3, MYO6, CORO1A, PSTPIP2, FGFR2, CEMIP, KCNN4, SNCA, IL23A, KRT86, SLC48A1, TP73, RNF149, ARAP2, S100A8, LARGE2, LAMP3, OMA1, ITGA7, DTX4, MERTK, SPTBN2, IQANK1, KLF4, PLK3, FAM110A, ADGRF4, PPP2R2C, RHBDL1, BEST4, ABLIM1, ACER3, SYNGR2, RHOD, PICK1, ACSS2, PHYHIP, RNF44, TMC4, SAA1, LRP4, HSD17B2, POU4F1, NPR1, IL15RA, MARCHF1, KRTCAP3, MORN4, DSC2, SLC25A22, EPCAM, EXOC1, LIPE, TMEM221, SNX10, CYP4F11, RHOF, RIMS3, ATOSB, DUOXA1, PKP2, ZNF385D, MDFI, GPR87, PPP2R5A, IL17RE, SLC18B1, POLB, HOPX, STYXL1, ARHGEF16, SH3BGRL2, DGAT1, SYTL3, PLPP2, IER5, C1orf210, BARX2, PRSS22, ATP2C2, DOK7, DUSP22, SLC37A2, POLD4, CDH13, PER3, HOOK2, RHCG, MSMO1, ADTRP, KRT34, PRSS12, FGF5, CLCA2, S1PR5, SLC31A2, TESK2, TMEM232, IFITM3, PIGV, TRIM21, TRAPPC9, ATP6V1F, SPINT2, CKMT1A, SPINT1, CHST2, WNT7A, MICA, SLFN5, PTPN18, WNT9A, INPP5D, CDC42EP5, SPATA18, LPCAT4, KHDC4, B4GALNT2, TRIB1, KLHL36, DTX2, EPHA1, NTNG2, PRCD, IFNGR2, MARVELD2, LIPG, ATP7B, CACNG7, ZNF385A, CCDC88B, SDR16C5, RNF125, CLIP2, ARFGEF3, KRT6B, ALOX5, ETHE1, C6orf132, SLC45A4, PNPLA3, PKP1, ZFP57, PRR15L, METTL25B, TBCK, DENND2C, HLA-DQB2, NET1, PROSER2, IL1A, LTBP3, PTPRZ1, GSDMC, SEMA3F, LYPLA2, GDPD1, ARHGEF37, IER3, NRARP, DOCK4, HMGCS1, UBE2L6, PRPF40B, ARHGAP22, SACK1E, EIF4E3, FAM135A, ERRFI1, RAPGEFL1, OPN3, NIPAL4, HSPA4L, PTPN6, EPHB4, KIAA1328, MGAT4A, CACNG4, PIR, MAFK, ANO4, STARD4, GAREM1, P2RX5, MOCOS, NUAK2, MARCHF9, NCCRP1, STK38L, CAMK2N1, SPRY2, MCF2, ATP8B1, HLA-DRA, PLS1, VANGL2, HSD11B1, TAOK3, DAB2IP, C4orf36, PTK6, BMAL2, RGS14, TDRD5, NECTIN4, TMEM51, NALCN, FUT1, SP110, CD40, SERINC2, C19orf33, ETV7, GRK2, TSPAN18, BICDL1, FGFBP1, TRIM22, ALCAM, OSGIN1, GALNT14, AKR1A1, IL27RA, DNM3, SHROOM4, PEAR1, LRG1, SERPINB2, FASN, ARHGEF5, CAB39L, TTC39B, KIF21B, TYMP, YRDC, C19orf73, ANKS1A, ST6GALNAC2, MYC, LSR, DSC3, SLC6A11, SACK1B, DUSP4, CELSR1, OSBPL2, PLEKHA7, EGFL7, ACOT11, WBP2, PGAP2, MVK, SYT14, GPD2, PTP4A3, SPRY1, VAMP8, TICAM1, IRF6, HES1, OCLN, TRANK1, TTLL12, FAM89A, LAMA3, SH2D2A, CAMK2B, ANKRD13B, TJP3, DMTN, KCP, SP6, TUBE1, FOSB, PRRG2, RASSF5, PDZK1IP1, IFFO2, EIF4A2, IRF5, KLK6, ZMYND15, E2F5, HES6, MYLIP, TMEM54, IL36G, HAS3, RAC2, ALPG, JUP, RGS10, PDPN, EDN1, POMK, SORL1, DUOX1, MANSC1, ADRB2, KRT5, PHLDB3, MINDY2, TFCP2L1, KCNJ2, FEZ1, DLK2, F12, GJB3, PLEKHG6, TRIM8, TPD52L1, FST, NIT1, TCEAL2, ASPHD2, OPHN1, TIGD3, FXYD7, PRR15, DNAJB9, CDC42EP2, POLR1H, FAM241A, MKRN2OS, SLC46A1, EPN3, CD9, GMIP, CDH4, CKMT1B, MOB3B, OCRL, HINT3, KLHDC7B, SLC44A5, PARD6G, LTB, TRIM34, LRRC8B, IRF1, BICDL2, HAGH, RGS16, SYNGR3, SNCG, ZP3, G0S2, CCN6, RHBDF2, BHLHE41, PLAU, DRAM2, CARD16, C16orf54, S100A11, DMBT1, AHCYL2, SH3PXD2A, MYO1B, PRKD2, ETV4, LYPD5, SLC2A9, BCL2L1, MAMDC2, THSD1, MICOS10-NBL1, JAK3, UNC13D, SACK1H, FLRT3, TACSTD2, SORBS1, KLK9, ZNF165, FRMD4B, SLCO1B3, TMIE, SMPDL3B, YOD1, RBM15, MMP25, SPRR1B, LRP8, ASNS, EMP1, C15orf62, PPP1R14C, GBP3, MDM2, ENTPD2, AIM2, IL21R, MAPK10, PLCG2, TNFRSF6B, LHX1, MRM1, S100A9, GFI1, TOP6BL, MAST4, FDCSP, LPAR5, ALOXE3, PCED1B, SFRP1, ULBP2, RASGEF1A, RAVER2, F2RL1, PARP12, FNDC11, CDH1, RNF152, WNT2B, MFSD6, KCNJ10, PGLYRP4, NCF2, GOLT1A, NIBAN1, USP43, NTF4, KAZN, TNFSF15, PTK2B, ADGRV1, P2RY6, TTC28, WRAP73, TNXB, ZXDA, SERPINB1, MICB, F3, ANKRD22, C8orf34, ADRA1B, PPOX, SLC22A15, TRMT44, C22orf23, CYP1A1, LRATD2, DLG1, SLC27A3, RNF223, CXCL10, CYYR1, CTDSPL, EPHB3, RAB25, DNAH14, TUBGCP4, P2RY1, SHANK1, SCD5, DHRS3, FBXO6, ERBB3, ANO1, RBM11, ARHGEF35, DLL1, KBTBD6, IL12A, SOX15, SYNPO2, CA3, EDAR, MICAL2, SH3RF2, STEAP2, HS3ST1, ELFN2, DENND1C, EBI3, SLC3A2, SYTL1, TGM2, NEDD9, DSG2, SH3KBP1, PCDH19, CLDN1, STK3, IGFL1, EPB41L4B, ZNF462, PTAFR, SIM2, CARS1, SH3TC1, OSBP2, TMBIM1, MAP7, C9orf72, RHOV, RIGI, RTN4R, VILL, CD14, LY6D, DEF6, STXBP2, KIF21A, EGR3, PLEKHF2, HES7, UBD, CLDN4, TNFRSF18, ADAMTS1, HMBOX1, EMB, RNF43, OVOL2, FGD6, OLR1, SLAIN1, SRI, ASB4, VGLL3, B4GALNT4, LDLR, DSG3, DTX3L, SLC44A2, INHBE, MYCL, BEX2, FDXR, ZBED2, PCCA, CX3CL1, GCOM1, CASP9, HSPA1L, FRMD5, PKIB, PLXNA2, ANXA3, TXNIP, KCTD1, CDH3, NRIP1, BTN3A1, MTSS1, CYP26B1, CXCL11, ACTBL2, RAP1GAP, ESPN, ELOVL7, GJB4, KRT15, ZNF565, BCAM, ITPKC, PAIP2B, COL13A1, AFAP1L2, MFSD2A, CNTN1, LYSMD2, SLC37A1, STEAP1, LHX6, TMEM92, CCDC186, CDC42SE1, FGFR3, TMEM102, FBXO27, ITGB7, FCHO1, CSF3, MSR1, CHST9, IFIH1, S100A16, VIPR1, CNN2, MBP, RDH13, APCDD1L, VGLL1, TNS4, DOCK6, RNF39, ARHGAP18, SEMA3A, STK26, SIRPB1, SERPINB5, LRRN1, GRB14, GNA15, ITGB6, CHAC1, RTKN, MOGS, MVD, STEAP4, KCTD12, TAP1, PARD6B, TLCD2, MMAB, PDP1, KLHDC9, CRYBG2, TNFRSF25, ERMP1, KLK10, COG5, PROM2, TMTC2, AQP1, RLBP1, CD74, RAB11FIP4, SH2D5, EGR1, NFE2, GPR3, LDHD, ADAP1, ACVR2B, CDH26, PDCD2L, RASGRF1, PTPN3, KRT80, CAMSAP3, ELOVL3, CYSTM1, LINGO2, CREG1, DENND2D, NEURL1, SULT2B1, SAA2, CFAP251, PCSK6, TF, N4BP3, ABCG1, KREMEN2, SDC1, TOR4A, MAP2K3, SLC39A11, LIPH, HES2, OVOL1, ARVCF, PSMB8, LGALSL, LIMK2, CD46, IGFBP6, CORO2A, SEMA6B, B4GALT3, ANKRD13D, MTARC1, DMKN, CYB5R2, CCDC146, LYPD3, ZNF385B, SYBU, NES, CD177, IL12RB2, LSS, TNFSF10, HSD11B2, EHD3, PCSK1N, SLC24A3, PRRG1, ESRP1, EPB41, CRACDL, CR2, TDRP, RAPGEF5, AGPAT2, IL20, HAPLN3, LIF, CAPN12, ZBTB48, TUBG2, GRAMD1B, EVPLL, RNF19B, COL17A1, FARP1, ARID3B, EFNA3, PLAUR, KLHL11, DBP, EVPL, YARS1, LRRN4, TP63, WNT3A, MYEOV, CMTM4, SCNN1A, PLEKHA8, REEP6, PRNP, DESI1, TNFRSF10A, ANKRD65, MGARP, SEMA3B, TSTD1, DOCK9, ZNF460, KRT9, SQOR, SERPINB9, MROH6, VGLL4, NMU
Column: 41598_2017_19010_MOESM5_ESM.xlsx-q-values-Unnamed_17
Caption: Supplementary table 3B

Genes (42): CLSTN2, ZSCAN23, ERVV-2, GABRQ, RANBP3L, SFRP2, UGT3A2, BEX1, CYTL1, GABRE, ABO, DPY19L2, CRH, ADGRB3, ECRG4, LMOD2, ADAM18, EPYC, ADORA1, HGFAC, TAAR1, LST1, PDK4, PLIN2, NLRP12, COL26A1, RSPO2, FOXL2NB, LILRB4, MAGEB2, CADPS, RGS7, FCAMR, CLCNKB, ACSM5, GJA10, ARSL, ADAM33, LMO1, FIBIN, DPT, OPN4
Column: 41598_2017_19010_MOESM4_ESM.xlsx-p-value-Unnamed_1
Caption: cell lines. Based on that, a ranking of all DEGs was produced (Supplementary Table **3**)  Supplementary table 3A

Paper: PMC5792437 (part 18 of 66)
